Paper: PMC3351080
Gene lists read by software from the paper's tables and supplementary files (Rummagene). Names were converted to human gene symbols, whatever the organism studied; row order is not kept.

Column: v1.xml-Table_1-Gene
Genes (23): IGH BLNK CD79B EBF1 ACTB PAX5 FLT3LG TCF3 DNTT PTPRC CD19 IRF8 ARNT CD79A RUNX1 IL7R NOTCH1 BLK SPN BTK SPI1 FCRL1 IL7
